Source: Rummagene, which extracts columns of genes from supplementary tables. Genes are given as human symbols even where the study used another organism, and not in the table's order.

Genes (2403): AARD ABCA10 ABCA12 ABCA13 ABCA3 ABCA5 ABCA6 ABCA8 ABCA9 ABCB1 ABCB11 ABCB5 ABCB6 ABCC1 ABCC2 ABCC8 ABCD2 ABCG2 ABHD12B ABHD3 ABI3BP ABTB3 ACADL ACADS ACAN ACAT1 ACBD7 ACHE ACKR1 ACKR2 ACOXL ACSM1 ACSM3 ACSM4 ACSM5 ACTG2 ACTL8 ACVRL1 ADA2 ADAM12 ADAM28 ADAM33 ADAMDEC1 ADAMTS12 ADAMTS17 ADAMTS18 ADAMTS19 ADAMTS2 ADAMTS4 ADAMTSL1 ADAMTSL3 ADCY2 ADCY5 ADCYAP1R1 ADD2 ADGB ADGRB3 ADGRD1 ADGRG4 ADGRL3 ADGRV1 ADH1A ADH1B ADH1C ADHFE1 ADORA3 ADRA1A ADRA2C ADRB1 ADRB2 ADRB3 ADRM1 ADSS1 ADTRP AFF2 AFF3 AGMAT AGR3 AGT AGTR1 AHCY AHCYL2 AICDA AJUBA AK4 AK5 AKAP17A AKAP19 AKAP5 AKAP6 AKAP7 AKR1B10 AKR1C4 ALDH1L1 ALDH4A1 ALK ALKAL1 ALOX12B ALPI AMER3 AMN AMPD1 AMY2B ANG ANGPTL1 ANGPTL5 ANGPTL7 ANK2 ANKFN1 ANKRD13B ANKRD20A1 ANKRD33B ANKRD35 ANKS1B ANLN ANO1 ANO5 ANO7 ANOS1 ANPEP ANXA13 AOC1 AOC3 AP3B2 APBA1 APCDD1 APELA APLN APLP1 APOBEC1 APOBEC3A APOBR APOD APOE APOLD1 AQP2 AQP7 AQP8 AQP9 AR ARHGAP11A ARHGAP20 ARHGAP36 ARHGAP44 ARHGEF19 ARHGEF25 ARID3A ARID3C ARK2C ARL14 ARMH1 ARPP21 ARSJ ART3 ARX ASAP3 ASB18 ASB2 ASB5 ASB9 ASCL1 ASCL2 ASF1B ASGR1 ASIP ASMTL ASPA ASPHD1 ASPM ASTN1 ASXL3 ATAD2 ATAD3A ATAD5 ATCAY ATG9B ATOH1 ATP11A ATP13A4 ATP1A2 ATP1B2 ATP2A3 ATP6V0D2 ATP6V1C2 ATP8A1 ATP8A2 ATP8B1 ATRNL1 AUNIP AURKA AURKB AVPR1B AXIN2 AZGP1 B3GALT1 B3GALT5 B3GNT6 B3GNT7 B4GALNT1 B4GALNT2 B4GALNT4 BAALC BAAT BACH2 BAIAP3 BANK1 BARX2 BBOX1 BCAS1 BCHE BCL2 BCL2L12 BEND4 BEND5 BEST2 BEST4 BEX1 BEX4 BGN BHLHA15 BHMT2 BIRC5 BLK BLM BLNK BMAL2 BMP3 BMP5 BMP6 BMP7 BOLA2B BOP1 BORA BRCA1 BRCA2 BRINP3 BTBD16 BTBD19 BTLA BTNL3 BTNL8 BUB1 BUB1B BYSL BZW2 C10orf105 C11orf86 C12orf56 C13orf46 C14orf180 C16orf54 C16orf89 C19orf18 C1QL3 C1QTNF12 C1QTNF3 C1QTNF7 C1QTNF9 C1orf115 C1orf210 C20orf203 C2CD4A C2orf72 C5orf34 C6 C6orf15 C7 C8G C8orf88 C9orf43 C9orf50 CA1 CA12 CA2 CA4 CA7 CA9 CABCOCO1 CACNA1A CACNA1B CACNA1F CACNA2D3 CACNG4 CAD CADM2 CADM3 CADPS CALB2 CALCR CALN1 CALY CAMK2B CAMP CAPN13 CAPN9 CARD14 CARTPT CASD1 CASQ1 CASQ2 CASR CATIP CAVIN2 CBFA2T3 CBLN2 CBX2 CBX8 CCBE1 CCDC110 CCDC141 CCDC150 CCDC152 CCDC180 CCDC196 CCDC39 CCDC60 CCDC68 CCDC69 CCDC80 CCDC85A CCDC86 CCDC92B CCL14 CCL19 CCL23 CCL28 CCN4 CCN5 CCN6 CCNA2 CCNB1 CCNB2 CCNE1 CCNF CCNJL CCNO CCNP CCR10 CCR8 CCR9 CCT6A CD163L1 CD177 CD19 CD207 CD209 CD22 CD300LG CD36 CD48 CD79A CD79B CDA CDC20 CDC25A CDC25B CDC42EP5 CDC45 CDC6 CDC7 CDCA3 CDCA5 CDCA7 CDCA8 CDH10 CDH18 CDH19 CDH2 CDH22 CDH23 CDH3 CDHR5 CDK1 CDK5R2 CDK5RAP1 CDKL2 CDKN2B CDO1 CDR2L CDT1 CEACAM16 CEACAM21 CEACAM7 CEBPB CEL CELF5 CELF6 CELSR3 CEMIP CENPA CENPF CENPH CENPI CENPN CENPO CENPW CEP55 CEP72 CERS1 CES3 CFAP157 CFAP161 CFAP54 CFAP65 CFAP77 CFAP91 CFAP97D1 CFB CFD CFH CFL2 CGREF1 CHAC1 CHAD CHADL CHAF1B CHEK1 CHGA CHGB CHI3L1 CHL1 CHODL CHP2 CHRDL1 CHRM1 CHRNA1 CHRNA2 CHRNA3 CHRNA7 CHST4 CHST5 CHST8 CHST9 CHTF18 CIDEA CIDEC CILP CILP2 CIMIP2C CIP2A CITED4 CKAP2 CKAP2L CKB CKMT2 CKS2 CLCA1 CLCA2 CLCA4 CLCNKB CLDN1 CLDN11 CLDN2 CLDN23 CLDN8 CLDN9 CLEC10A CLEC17A CLEC3B CLEC4E CLEC4F CLEC4G CLEC5A CLEC6A CLEC9A CLGN CLIC2 CLIC5 CLIC6 CLMN CLSPN CLSTN2 CLU CLVS2 CLXN CMA1 CMBL CMSS1 CMTM2 CMTM5 CMYA5 CNBD2 CNGA3 CNGB1 CNN1 CNR1 CNR2 CNTN1 CNTN2 CNTN3 CNTN4 CNTNAP3 CNTNAP3B CNTNAP5 COL10A1 COL11A1 COL12A1 COL14A1 COL19A1 COL1A1 COL1A2 COL21A1 COL28A1 COL2A1 COL4A1 COL4A6 COL5A2 COL7A1 COL8A1 COLEC12 COMP CORIN CORO2B CORO6 COX6B2 COXFA4L3 CP CPA4 CPA6 CPAMD8 CPAP CPB1 CPEB1 CPED1 CPLX2 CPM CPNE1 CPNE5 CPNE7 CPNE8 CPXM1 CPXM2 CPZ CR2 CRABP1 CREB3L3 CRHBP CRIP3 CRLF1 CRTAC1 CRYAB CRYBA2 CRYBB1 CRYM CRYZL2P-SEC16B CSE1L CSF2 CSF3 CSMD2 CSRNP3 CST1 CST2 CST4 CTHRC1 CTNNA2 CTNNA3 CTNND2 CTPS1 CTSE CTSG CTSV CTSW CTXND1 CWH43 CXCL1 CXCL10 CXCL11 CXCL12 CXCL2 CXCL3 CXCL5 CXCL6 CXCL8 CXCR1 CXCR2 CXCR5 CYP11A1 CYP19A1 CYP24A1 CYP2B6 CYP2W1 CYP3A4 CYP3A5 CYP4F3 CYP4X1 CYS1 DACH1 DACT3 DAO DBH DBNDD1 DCANP1 DCHS2 DCLK1 DCX DDIAS DDIT4 DDIT4L DDN DDX11 DDX21 DDX27 DEFA5 DEFB4A DENND2C DERL3 DES DGAT2 DHCR7 DHDH DHRS11 DHRS2 DHRS7C DHRS9 DHX34 DIAPH3 DIO2 DIRAS1 DIRAS2 DISP2 DKC1 DKK2 DKK4 DLEU7 DLX4 DMBT1 DMD DMGDH DMRTA1 DNA2 DNAAF9 DNAH17 DNAH2 DNAH5 DNAH9 DNAI4 DNAJC12 DNASE1L3 DNER DNMT3B DPEP1 DPEP2 DPEP3 DPF3 DPH2 DPP10 DPP6 DPT DPY19L2 DPYD DRD2 DRGX DSCAML1 DSCC1 DSEL DSG3 DSG4 DSN1 DTL DTNA DTX1 DUOXA2 DUSP14 DUSP15 DUSP26 DUSP4 DUSP9 DYNC1I1 E2F1 E2F7 E2F8 EAF2 EBF1 ECRG4 ECT2 EDIL3 EDN2 EDN3 EEF1AKMT4 EEPD1 EFCAB5 EFHC2 EFNA5 EGF EGFL6 EGLN3 EIF3B EIF6 ELANE ELAVL3 ELAVL4 ELF5 ELOVL4 EN2 ENAM ENC1 ENDOD1 ENHO ENPP3 ENPP6 ENTPD3 ENTPD5 ENTPD8 ENTREP1 ENTREP2 EPB41L3 EPB41L4A EPHA1 EPHA2 EPHA3 EPHA4 EPHA6 EPHA7 EPHB2 EPHX2 EPHX4 EPOP EPYC ERCC6L ERICH3 ERLN ERN2 ESM1 ESPL1 ESR1 ESR2 ETFDH ETV4 ETV7 EVA1A EVPL EXO1 EXOSC5 EYA2 EZH2 F12 F13A1 F2RL2 F7 FABP2 FABP4 FABP6 FADS6 FAM107A FAM110C FAM111B FAM135B FAM153A FAM161B FAM163A FAM163B FAM177B FAM180B FAM181B FAM3B FAM3D FAM43B FANCA FANCB FANCD2 FANCI FAP FASN FAXDC2 FBXO25 FBXO32 FBXO41 FBXW10B FCER1A FCER2 FCGBP FCGR3A FCGR3B FCN3 FCRL1 FCRL2 FCRL3 FCRL4 FCRLA FDCSP FEN1 FER1L6 FERMT1 FETUB FEV FEZF1 FFAR4 FGF13 FGF14 FGF18 FGF19 FGF9 FGFBP1 FGFBP2 FGFR2 FGFR4 FGFRL1 FGGY FGL2 FHL1 FIBCD1 FIGN FIGNL1 FJX1 FLT3 FLVCR1 FMN2 FMO2 FMO5 FNDC1 FNDC10 FOLR2 FOSL1 FOXC1 FOXD3 FOXF2 FOXI2 FOXM1 FOXN1 FOXP2 FOXP3 FOXQ1 FPR1 FPR2 FRAS1 FRMD3 FRMPD4 FRRS1L FRZB FSIP1 FSIP2 FUCA1 FUT1 FUT9 FXYD1 FXYD3 FXYD6 FYB2 GABBR1 GABRA2 GABRB3 GABRD GABRG2 GAL3ST1 GALK1 GALNT12 GALNT13 GALNT17 GALNT5 GAP43 GARIN5A GBP7 GBX2 GCG GCNT2 GCNT3 GCNT4 GCSAM GCSAML GDAP1L1 GDF15 GDF6 GDNF GDPD2 GDPD5 GFI1 GFRA1 GFRA2 GFRA3 GGCT GGT6 GHR GINS1 GINS2 GINS4 GIPR GJB4 GJC3 GLDC GLDN GLIPR2 GLOD5 GLP2R GLRA2 GLYATL1 GLYATL3 GNAL GNAO1 GNG7 GOLGA8M GOLGA8Q GOLGA8T GOLT1A GP2 GP9 GPA33 GPAT3 GPER1 GPLD1 GPM6A GPM6B GPNMB GPR119 GPR12 GPR142 GPR143 GPR15 GPR157 GPR15LG GPR162 GPR17 GPR174 GPR20 GPR3 GPR4 GPR75 GPRIN2 GPSM2 GPT GPT2 GPX3 GREM2 GRHL3 GRIA1 GRIA3 GRIK2 GRIK3 GRIK5 GRIN1 GRIN2A GRIN2B GRIN2D GSDMC GSN GSTA1 GSTM2 GSTM5 GSTP1 GTF2IRD1 GTF3A GTSE1 GTSF1 GUCA2A GUCA2B GYG2 GZMB H2AC16 H2AC17 H2AC18 H2AC25 H2AX H2BC15 H2BC17 H2BC26 H3C12 HABP2 HAND2 HAP1 HAPLN1 HAPLN3 HAS3 HASPIN HAUS6 HBA1 HBA2 HBB HBD HCAR1 HCAR2 HCN4 HDAC9 HELLS HEMGN HENMT1 HEPACAM2 HES5 HGD HHIP HHLA2 HIGD1A HILPDA HJURP HKDC1 HLA-G HMCN2 HMGA1 HMGA2 HMGB3 HMGCLL1 HMGCS2 HOMER1 HOMER2 HOXA13 HOXB13 HOXB8 HOXD1 HOXD4 HPDL HPGD HPGDS HPSE2 HRCT1 HRK HROB HS3ST2 HS3ST6 HSD11B2 HSD17B2 HSD3B2 HSF2BP HSPA2 HSPB6 HSPB7 HSPD1 HSPH1 HTR1D HTR3A HTR4 HTR7 HYAL4 IBSP ICAM4 IER3 IER5L IFFO2 IFITM1 IFITM3 IFT56 IGF1 IGF2BP1 IGF2BP3 IGFBP1 IGFBP6 IGFN1 IGSF10 IGSF11 IGSF5 IKZF3 IL11 IL11RA IL13RA2 IL17A IL17D IL17REL IL1R2 IL1RAPL2 IL23A IL24 IL37 IL6 IL6R INA INHBA INHBB INKA1 INSL5 INSM1 INTS6L IQANK1 IQCM IQCN IQGAP3 IRAG2 IRF4 IRX2 IRX3 IRX5 ISL1 ISM1 ISX ITGA8 ITGAD ITGB7 ITLN1 ITM2A ITM2C ITPKA JADE3 JAG2 JAM2 JCHAIN JPH2 JPH4 KANK4 KBTBD12 KCNA1 KCNA2 KCNA3 KCNA6 KCNB1 KCNB2 KCNC1 KCNG1 KCNH6 KCNH8 KCNIP4 KCNJ14 KCNJ15 KCNJ16 KCNJ5 KCNJ6 KCNK2 KCNK3 KCNMA1 KCNMB1 KCNN3 KCNQ3 KCNQ5 KCNS1 KCNT2 KCTD12 KDM5D KHDRBS2 KHK KIAA0408 KIAA0513 KIAA1549 KIF11 KIF14 KIF18A KIF18B KIF19 KIF1A KIF20A KIF23 KIF25 KIF26B KIF2C KIF4A KIF4B KIF5A KIF5C KIF6 KIFC1 KIR2DL4 KIR3DL2 KISS1 KIT KLB KLF4 KLF9 KLHL33 KLHL6 KLK1 KLK10 KLK12 KLK15 KLK3 KLK6 KLK7 KLK8 KLRC1 KLRC2 KLRC3 KLRF1 KNL1 KNSTRN KPNA2 KRT12 KRT15 KRT16 KRT17 KRT20 KRT222 KRT23 KRT24 KRT32 KRT6A KRT6B KRT7 KRT75 KRT80 KRTAP13-2 KRTAP5-1 KRTAP5-9 KSR2 L1CAM LAMA1 LARGE2 LBP LCN6 LDB3 LDHD LDLRAD2 LDLRAD3 LEAP2 LEF1 LEMD1 LGALS2 LGALS4 LGALS9B LGALS9C LGI1 LGI3 LGI4 LGR5 LHB LHFPL4 LIF LIFR LILRA4 LILRB5 LIMS2 LINGO4 LIPC LIPG LIPH LIX1 LMNB2 LMO3 LMOD1 LMTK3 LMX1A LOC102724971 LOC105373989 LOC105375112 LOC105376722 LOC728392 LONRF2 LOXL2 LPAR1 LPO LRAT LRFN2 LRFN5 LRIT2 LRP1B LRP2 LRP8 LRRC10B LRRC15 LRRC18 LRRC19 LRRC26 LRRC3B LRRC4B LRRC4C LRRC53 LRRC66 LRRC7 LRRC8E LRRN1 LRRN2 LRRTM1 LRRTM4 LRTM2 LTBP4 LTF LTK LURAP1 LUZP2 LVRN LY6D LY6E LY6G6C LY6G6D LY6G6F LY6G6F-LY6G6D LY6H LY9 LYAR LYG1 LYNX1 LYPD5 LYPD8 LYVE1 LZTS1 LZTS3 MAB21L1 MACC1 MAD2L1 MAFA MAGEA12 MAGEE2 MAL MALL MAMDC2 MAOA MAOB MAP2 MAP3K20 MAP6 MAPK10 MAPK8IP2 MAPT MAS1L MAT1A MATN2 MATN3 MB MBOAT4 MCEMP1 MCHR2 MCIDAS MCM10 MCM2 MCM3 MCM7 MCM8 MCOLN2 MDFI MDH1B MEGF10 MEI1 MELK MEOX2 MEP1A MEP1B MESP2 MEST MET METTL24 MEX3A MFAP2 MFAP4 MFAP5 MFSD2B MGAT4C MGP MIOX MIPOL1 MISFA MKI67 MKRN3 MLPH MLXIPL MMP1 MMP10 MMP11 MMP13 MMP28 MMP3 MMP7 MMRN1 MND1 MOBP MOCS3 MOGAT2 MORN5 MPP2 MPPED2 MPZ MRAP MRGPRX2 MROH6 MROH7 MRTO4 MS4A1 MS4A10 MS4A12 MS4A14 MS4A2 MS4A4A MS4A4E MS4A8 MSTN MSX1 MSX2 MT1A MT1E MT1F MT1G MT1H MT1M MT1X MT2A MTBP MTHFD1L MTMR7 MUC12 MUC5AC MUSK MYADML2 MYBBP1A MYBL2 MYBPC1 MYBPC2 MYC MYCBPAP MYCN MYEOV MYH11 MYH15 MYH4 MYL9 MYLK MYLK2 MYO1A MYO3A MYOC MYOM1 MYOM3 MYOT MYPN MZT1 NAAA NACAD NAMPT NANOGP8 NAP1L2 NAP1L3 NAT2 NBPF1 NCAM1 NCAPD3 NCAPG NCAPG2 NCAPH NCKAP5 NCR1 NDRG2 NDST4 NEBL NECAB1 NECAB2 NEFL NEGR1 NEK2 NELFCD NELL2 NEO1 NEU4 NEURL1 NEURL2 NEUROD1 NEUROG3 NEXMIF NFASC NFE2 NFE2L3 NGB NGFR NHERF4 NHLRC4 NIBAN1 NIBAN3 NICOL1 NIPSNAP3B NKD1 NKD2 NKX2-2 NKX2-3 NKX6-3 NLGN1 NLGN4X NME1 NME2 NMU NOL4 NOLC1 NOP16 NOP2 NOTUM NOVA1 NOX4 NPAS3 NPAS4 NPC1L1 NPFFR1 NPTX1 NPY NPY1R NPY2R NPY4R NPY4R2 NPY5R NQO1 NR0B2 NR1H4 NR3C1 NR3C2 NR5A2 NR6A1 NRAP NRG3 NRN1 NRXN1 NRXN2 NSG2 NT5DC4 NTMT1 NTN1 NTN4 NTRK2 NTRK3 NUDT1 NUDT12 NUF2 NUFIP1 NUGGC NUSAP1 NWD1 NWD2 NXPE1 NXPE2 NXPE4 NXPH3 NXPH4 OBP2B ODAM OGN OIP5 OLFM1 OLFM3 OLR1 OMD ONECUT2 OPRM1 OR10AD1 OR2B2 OR2L13 OR51E2 ORC1 ORC6 OSBPL1A OSM OSR1 OTOA OTOF OTOGL OTOP2 OTOP3 OTUD7A OTX1 OXTR P2RX1 P2RX5 P2RX6 P2RY1 P2RY12 P2RY4 P3H2 P4HA3 PABPC1L PACSIN3 PADI2 PAFAH1B3 PAH PAICS PAK1IP1 PAK5 PAMR1 PANX2 PAPPA2 PAQR4 PARM1 PARPBP PAX5 PBLD PCDH10 PCDH11X PCDH11Y PCDH15 PCDH17 PCDH19 PCDH20 PCDH8 PCDH9 PCDHA12 PCDHA3 PCK1 PCLAF PCOLCE2 PCSK1N PCSK2 PCSK5 PCSK9 PDCD2L PDCD4 PDE1A PDE2A PDE3A PDE4C PDE5A PDE6A PDE6B PDE7B PDE9A PDK4 PDPN PDRG1 PDX1 PDZD4 PDZK1 PDZRN4 PEBP4 PEDS1 PEG3 PENK PER3 PERP PFDN4 PGC PGCKA1 PGLYRP2 PGM5 PGR PHGDH PHGR1 PHLDA1 PHLDA2 PHOX2A PHOX2B PHYHIPL PI16 PIGR PIK3C2G PIMREG PIRT PITX2 PIWIL1 PKD1L2 PKHD1L1 PKIB PKMYT1 PKNOX2 PKP1 PLA2G10 PLA2G2D PLA2G2F PLA2G5 PLAAT2 PLAC8 PLAC9 PLAGL2 PLAU PLCD1 PLCE1 PLCL2 PLCXD3 PLD5 PLEKHG4 PLEKHS1 PLIN1 PLIN2 PLIN4 PLK1 PLN PLP1 PLPP4 PLXNA1 PLXNB3 PMAIP1 PMCH PMP2 PNCK PNLIPRP2 PNO1 PNOC PNPLA3 PNPLA7 POC1A POFUT1 POLD2 POLQ POLR1G POP1 POPDC1 POTEF POU2AF1 POU2AF2 POU2F3 POU3F3 POU5F1B PPA1 PPARGC1A PPAT PPEF1 PPIL1 PPM1H PPP1R12B PPP1R1A PPP1R36 PPP1R3C PPP2R2B PPP2R3A PPRC1 PPY PRAC1 PRAC2 PRAP1 PRC1 PRDM12 PRELP PRIMA1 PRKAA2 PRKACB PRKAR2B PRKDC PRKG2 PRKN PROKR1 PROM2 PROSER1 PRPH PRR11 PRR19 PRR7 PRRT1B PRSS1 PRSS2 PRSS22 PSAT1 PSCA PSMA7 PSRC1 PTCHD1 PTCHD3 PTGDR PTGDR2 PTGER2 PTH1R PTK7 PTN PTP4A3 PTPN20 PTPRCAP PTPRD PTPRH PTPRN PTPRN2 PTPRS PTPRT PTPRZ1 PTTG1 PUS7 PYCR1 PYGM PYY RAB27A RAB37 RAB39B RAB3B RAB3C RAB5IF RAB9B RAC3 RACGAP1 RAD18 RAD51AP1 RAD54B RAD54L RADIL RAE1 RAET1L RASA4B RASD2 RASGEF1C RASGRP2 RASL10B RBFOX1 RBFOX3 RBL1 RBM20 RBM24 RBPMS2 RCAN2 RCSD1 RDH5 RECQL4 REEP6 REG1A REG1B REG3A RELL2 RELN REN REP15 RERGL RET RETNLB RETREG1 RFC3 RFX6 RFX8 RGL3 RGMA RGS11 RGS13 RGS16 RGS22 RGS4 RGS6 RGS9 RHBDL2 RHEX RIBC2 RIC3 RIMBP2 RIMKLA RIMKLB RIMS1 RIMS2 RIMS4 RIPPLY3 RMDN2 RNASE1 RNASE4 RNASEH2A RNF112 RNF125 RNF150 RNF152 RNF17 RNF182 RNF39 RNF43 ROPN1 ROR1 RORB RORC RPGRIP1 RPL10L RPL36A RPP40 RPS4Y1 RRM2 RRP1 RRP12 RRS1 RSPO1 RSPO2 RSPO3 RTEL1 RTKN RTL5 RTN1 RUBCNL RUMY4 RUNDC3B RUNX1 RUVBL1 RXFP1 RXRG RYR1 RYR3 S100A11 S100A2 S100A7 S100A8 S100A9 S100P SAA1 SAA2 SACK1A SACK1C SACK1D SALL2 SALL4 SAMD13 SAPCD2 SAXO5 SBK3 SCARA5 SCD SCEL SCG2 SCG3 SCG5 SCGB2A1 SCGN SCIN SCN11A SCN2B SCN3A SCN3B SCN4A SCN4B SCN7A SCN9A SCNN1B SCNN1G SCRG1 SCUBE1 SCUBE2 SDCBP2 SDK2 SDR16C5 SEC14L5 SECTM1 SELE SELENOP SEMA3D SEMA3E SEMA3G SEMA6A SEMA6D SEMG1 SERPINA4 SERPINA9 SERPINB3 SERPINB5 SERPINB7 SERPINE1 SERPINH1 SETBP1 SETSIP SEZ6L SF3B3 SFRP1 SFRP4 SFTA2 SFTPA2 SGCA SGCG SGO1 SGSM1 SH2D1B SH2D5 SH3GL2 SH3TC2 SHCBP1 SHH SHISA2 SHISA3 SHISA6 SHISA8 SHISA9 SHROOM4 SI SIAE SIAH3 SIDT1 SIGLEC1 SIGLEC11 SIGLEC6 SIGLEC8 SIM2 SIX1 SIX4 SKA1 SKA3 SLAIN1 SLAMF7 SLC10A5 SLC11A1 SLC11A2 SLC13A2 SLC14A1 SLC15A1 SLC15A2 SLC16A12 SLC16A7 SLC16A9 SLC17A4 SLC17A7 SLC17A8 SLC18A1 SLC1A2 SLC22A11 SLC22A17 SLC22A3 SLC25A21 SLC25A34 SLC25A48 SLC26A2 SLC26A3 SLC26A7 SLC27A6 SLC28A2 SLC29A1 SLC2A1 SLC2A10 SLC2A12 SLC2A13 SLC30A10 SLC30A2 SLC30A8 SLC35A1 SLC35D3 SLC35F1 SLC37A2 SLC39A10 SLC47A1 SLC4A10 SLC4A11 SLC4A4 SLC51B SLC5A6 SLC5A7 SLC60A1 SLC6A16 SLC6A19 SLC6A2 SLC6A20 SLC6A4 SLC6A6 SLC7A1 SLC7A11 SLC7A14 SLC7A5 SLC8A2 SLC8A3 SLC9A2 SLC9A9 SLCO1B1 SLCO1B3 SLCO2A1 SLCO4A1 SLCO4C1 SLIT2 SLIT3 SLITRK2 SLITRK3 SLITRK5 SMCO2 SMIM10L2B SMIM14 SMIM31 SMIM32 SMIM33 SMKR1 SMOX SMPDL3A SNAI1 SNAP25 SNAP91 SNCA SNCG SNTB1 SNTG2 SORBS2 SORCS1 SORCS3 SORD SOSTDC1 SOX10 SOX4 SOX8 SOX9 SP5 SP6 SP8 SPAG5 SPARCL1 SPATA25 SPATA31C2 SPATA33 SPC24 SPC25 SPDEF SPHK1 SPHKAP SPIB SPINDOC SPINK2 SPINK5 SPINK9 SPMIP10 SPOCK3 SPON1 SPP1 SPTBN2 SPTBN4 SPTLC3 SPTSSB SRCIN1 SRL SRM SRPX SRPX2 SSBP2 SSC4D SST SSTR1 SSTR2 ST3GAL4 ST6GAL2 ST6GALNAC1 ST6GALNAC2 ST6GALNAC6 ST8SIA3 STAB2 STAP1 STAR STC1 STC2 STIL STK31 STMN2 STMN4 STOX2 STRA6 STRIP2 STUM STX19 STYK1 SULF1 SULT1A1 SULT1A2 SULT1B1 SULT1E1 SULT2B1 SULT4A1 SUSD5 SUV39H1 SV2B SV2C SVOP SYNC SYNE3 SYNGR1 SYNM SYNPO2 SYP SYT10 SYT2 SYT4 SYT5 SYT9 SYTL2 SYTL5 TACC3 TACSTD2 TAFA2 TAGLN3 TAL1 TARP TASL TBC1D16 TBC1D30 TBX10 TBX15 TBX20 TCEA3 TCEAL2 TCEAL5 TCF21 TCF7 TCFL5 TCL1A TCN1 TCOF1 TDO2 TDP2 TDRD10 TDRP TEAD4 TEDC2 TENM1 TENT5B TENT5C TERT TESC TEX11 TEX30 TEX53 TG TGFBI TGFBR3L TGIF2 TGM2 TGM3 TH THBS2 THRB TICRR TIMD4 TIMELESS TIMP1 TKTL2 TLCD3A TLL1 TLR10 TLR3 TLR5 TLR7 TLX1 TM6SF2 TMCC3 TMEFF2 TMEM100 TMEM108 TMEM132A TMEM132B TMEM132C TMEM132D TMEM151B TMEM158 TMEM171 TMEM179 TMEM200B TMEM201 TMEM220 TMEM225 TMEM236 TMEM252 TMEM253 TMEM255A TMEM35A TMEM37 TMEM41A TMEM59L TMEM61 TMEM63C TMEM72 TMEM74 TMEM97 TMIGD1 TMIGD3 TMOD1 TMPRSS13 TMPRSS3 TMPRSS5 TMPRSS6 TMSB4Y TMT1A TNFRSF10C TNFRSF12A TNFRSF13B TNFRSF13C TNFRSF17 TNFRSF6B TNFSF9 TNNC1 TNNC2 TNR TNS4 TNXB TOMM34 TOMM40 TONSL TOP2A TOX TP53INP2 TPBGL TPH1 TPO TPSAB1 TPSB2 TPSD1 TPSG1 TPX2 TRAIP TRANK1 TRAP1 TREM1 TRHDE TRIB3 TRIM16 TRIM29 TRIM58 TRIM71 TRIM9 TRIP13 TROAP TRPC7 TRPM3 TRPM6 TRPV3 TRPV4 TSLP TSPAN1 TSPAN7 TTBK1 TTI1 TTK TTLL10 TTLL4 TTLL6 TTLL7 TTR TTYH3 TUB TUBAL3 TUBB2B TUBB4A TUSC3 TWIST1 TWNK TXK TXLNB TXNIP TYRO3 UBD UBE2C UBE2QL1 UBE2S UBE2T UBQLNL UCHL1 UCN2 UCN3 UGP2 UGT1A10 UGT1A6 UGT1A8 UGT2A3 UGT2B15 UGT2B7 UHRF1 ULBP1 ULBP2 UNC13C UNC5C UNC5CL UNC5D UNC79 UNC80 UNC93A URB2 USHBP1 USP2 USP51 USP9Y UST UTP4 UTY VARS1 VASH2 VAT1L VEGFA VEGFD VENTX VEPH1 VIP VIPR1 VIPR2 VIT VN1R1 VNN1 VPREB3 VSIG2 VSNL1 VSTM2A VSX1 VWA2 VWA3B VWA5A VWA5B2 VWC2 WDR17 WDR4 WDR43 WDR62 WDR64 WDR72 WDR90 WFDC2 WNT11 WNT2 WNT2B WNT3 WNT5A WNT7B WNT9A WSCD1 WT1 XCL1 XIRP1 XKR4 XKR5 XPO4 XPO5 XRCC2 YPEL4 ZAR1 ZBTB12 ZBTB16 ZBTB7C ZC3HAV1L ZDHHC15 ZEB2 ZFP2 ZFY ZG16 ZIC4 ZIK1 ZMAT4 ZNF132 ZNF135 ZNF229 ZNF239 ZNF257 ZNF280A ZNF334 ZNF367 ZNF385B ZNF415 ZNF418 ZNF43 ZNF471 ZNF483 ZNF536 ZNF540 ZNF568 ZNF578 ZNF610 ZNF625 ZNF626 ZNF662 ZNF676 ZNF695 ZNF726 ZNF728 ZNF750 ZNF793 ZNF878 ZNRF3 ZP3 ZSCAN10 ZSCAN18 ZSCAN23
Column: 41598_2024_71465_MOESM4_ESM.xls-Table_S2_2_CRC-vs-CRCP-diff-pva-gene_id

Genes (2053): A1BG ABCA1 ABCA12 ABCA9 ABCC4 ABCG8 ABHD2 ABI3BP ABR ABT1 ACE2 ACLY ACOX3 ACOXL ACSM1 ACSM5 ACSM6 ACTBL2 ACTR3C ACTRT3 ADAM20 ADAM22 ADAM28 ADAMTS16 ADAMTS9 ADAMTSL1 ADCY3 ADGB ADGRA3 ADGRB3 ADGRD1 ADGRG2 ADGRL3 ADGRV1 ADH1A ADK ADNP ADRA2C AEBP2 AFAP1 AFDN AFF1 AFF2 AFM AFTPH AGAP3 AGBL4 AGBL5 AGO3 AGRN AGT AGTPBP1 AHCY AHI1 AHR AK3 AKAP11 AKAP7 AKR1C2 AKR1C4 AKR1E2 ALDH1A2 ALDH9A1 ALG1L2 ALG8 ALMS1 ALOX15 ALPK2 AMMECR1 AMN1 AMPH AMZ2 ANAPC10 ANGPTL4 ANK1 ANK3 ANKEF1 ANKRD17 ANKRD18A ANKRD18B ANKRD20A1 ANKRD26 ANKRD28 ANKRD30B ANKRD36 ANKRD36B ANKRD42 ANKRD44 ANKRD46 ANO5 ANTXR2 ANXA1 ANXA2R ANXA7 ANXA8 AOAH APBB1IP APBB2 APLNR APP APPBP2 APTX AQP11 AQP2 ARAP2 ARF6 ARFRP1 ARGLU1 ARHGAP15 ARHGAP21 ARHGAP28 ARHGAP42 ARHGAP5 ARHGEF2 ARHGEF26 ARHGEF38 ARHGEF5 ARHGEF9 ARID1B ARID3B ARID4A ARIH1 ARL1 ARL14EP ARL4D ARL8B ARMC5 ARMH4 ARNT ARRDC3 ARRDC4 ASAH1 ASAP2 ASB4 ASCL4 ASH2L ASIC2 ASMTL ASNS ASPRV1 ASTN2 ASXL3 ATL2 ATOH7 ATOSA ATP10B ATP1A1 ATP1B3 ATP23 ATP2C1 ATP2C2 ATP5PO ATP8B1 ATRNL1 ATXN1 ATXN2 ATXN7 AVPR1B AZIN1 B3GALT1 B3GALT5 B3GNT6 B4GALT1 BANK1 BATF3 BBIP1 BBOX1 BCAR3 BCAS3 BCAT1 BCL11A BCL11B BCL2L1 BCL2L11 BCL6 BCL7A BCOR BDH1 BDKRB1 BDNF BDP1 BHLHE23 BHLHE40 BICD1 BIN2 BIVM BLID BLOC1S5 BLTP1 BLTP2 BMF BMI1 BMP2 BMP4 BMPER BOD1 BOK BORCS5 BRD2 BRINP2 BRINP3 BRPF3 BST1 BTG1 BTLA BTN3A2 BUB1B-PAK6 C10orf90 C10orf95 C1QTNF7 C1RL C1orf159 C1orf198 C1orf21 C22orf42 C2orf69 C3orf80 C6orf62 C8orf34 C9orf57 C9orf72 CA12 CA2 CA3 CA7 CABYR CACNA1D CACNA1E CACNA2D3 CACNA2D4 CADM1 CADM2 CADPS2 CALHM6 CALM2 CALML3 CAMK1G CAMSAP1 CAMTA1 CAPN10 CAPN2 CAPRIN1 CASK CASP3 CASZ1 CATIP CAVIN3 CBLN1 CBX4 CBY1 CBY2 CC2D2A CC2D2B CCDC102B CCDC110 CCDC146 CCDC15 CCDC171 CCDC178 CCDC18 CCDC180 CCDC183 CCDC54 CCDC60 CCDC71L CCDC88A CCDC90B CCDC91 CCDC92B CCL15 CCL3 CCL3L3 CCL5 CCN6 CCR7 CCSER1 CCT4 CCT8 CCT8L2 CD101 CD177 CD37 CD44 CD46 CD58 CD83 CD84 CD8B2 CDC37L1 CDC42BPA CDC42EP3 CDH11 CDH13 CDH17 CDH2 CDH20 CDH3 CDH7 CDH8 CDIP1 CDK12 CDK14 CDK19 CDK6 CDKN2A CDKN2B CDS1 CDV3 CDYL2 CEACAM19 CEACAM21 CEBPA CELF2 CEMIP CENATAC CENPC CENPK CENPN CEP135 CEP170 CEP250 CEP43 CEP72 CERS3 CERS6 CFAP20 CFAP20DC CFAP298-TCP10L CFAP418 CFAP65 CFHR4 CFL2 CFLAR CGN CHAF1A CHCHD4 CHD1 CHD2 CHFR CHL1 CHN2 CHP1 CHRNB3 CHST4 CHST9 CHSY1 CIITA CIPC CKMT2 CLASP1 CLCA4 CLCN4 CLDN10 CLDN8 CLEC18C CLEC19A CLEC6A CLIC6 CLMN CLMP CLN8 CLRN1 CMAS CMSS1 CNKSR3 CNOT1 CNOT11 CNOT6 CNOT6L CNST CNTN3 CNTN4 CNTN5 CNTN6 CNTNAP2 CNTNAP3 CNTROB COCH COL15A1 COL1A2 COL28A1 COL8A1 COMMD1 CORO1B COX10 COX11 COX17 COX20 CPEB1 CPEB2 CPLX2 CPM CPNE4 CPS1 CRACDL CREBL2 CRLF3 CRYAA CRYBA4 CRYBG3 CRYGS CRYZL2P-SEC16B CSRNP1 CTBS CTNNBL1 CTNS CTSB CTSC CTTNBP2NL CTU2 CTXN2 CUL1 CX3CR1 CXCL3 CXXC4 CYFIP2 CYGB CYP1B1 CYP24A1 CYP2D6 CYP2U1 CYP4B1 CYREN CYRIA CYTIP CYTL1 D2HGDH DAAM1 DAB2 DACT2 DBNDD2 DBX1 DCAF8L1 DCBLD2 DCC DCHS2 DCP1A DCPS DCTD DCXR DDAH1 DDHD1 DDN DDO DDR1 DDX39B DDX50 DENND3 DGAT2 DGUOK DHDDS DHRS11 DHRS4L2 DHRS9 DHRSX DHX29 DHX9 DIO3 DIP2A DIPK1B DISC1 DISP1 DLEU7 DLG2 DLG5 DLGAP1 DLK1 DMAC1 DMAC2 DMP1 DMRT1 DMRT2 DMTF1 DMXL2 DNAAF3 DNAAF9 DNAJA4 DNAJB5 DNAJC19 DNAJC27 DNAJC5B DNM3 DNMBP DOCK1 DOCK6 DOK6 DORIP1 DPAGT1 DPP10 DPP3 DPP6 DPT DPY19L1 DPYD DPYS DR1 DRC4 DSG1 DST DTHD1 DTNA DTNB DTX2 DUSP1 DUSP10 DUSP11 DYNC2H1 DYNLL1 DYNLL2 DYNLT2B DZIP3 E2F6 EAF1 EBF3 EBLN1 ECHS1 EDIL3 EDRF1 EEA1 EED EEF1E1 EFCAB5 EFCAB7 EFCAB8 EFEMP1 EFL1 EGFR EHHADH EIF2B2 EIF2S3B EIF3B EIF3J EIF4A1 EIF4B EIF4E EIF4E2 EIPR1 ELF2 ELFN1 ELL2 ELMO2 ELN EMC3 EMCN EML2 EMP2 ENPEP ENPP6 ENTPD1 ENTPD3 EPB41L1 EPB41L3 EPB41L4A EPB41L5 EPCIP EPHA10 EPHA3 EPM2A EPS15 EPSTI1 ERAP1 ERBIN ERCC5 ERCC6L2 ERF ERLEC1 ERMAP ERMARD ERVMER34-1 ETAA1 ETFB ETNK1 EXOSC10 EYA2 EYA4 EYS FAM13A FAM153A FAM174A FAM174B FAM177B FAM181B FAM204A FAM20A FAM228A FAM228B FAM47A FAM76B FARP1 FARSB FAS FAT3 FBLN1 FBN1 FBXL7 FBXO16 FBXO28 FBXO3 FBXO33 FBXW11 FBXW4 FBXW7 FBXW8 FCN1 FCRL3 FDPS FEM1A FEV FEZF1 FFAR2 FGF1 FGF12 FGF20 FH FHAD1 FHIP1A FIGN FKBP4 FLG FLRT1 FLVCR1 FLVCR2 FLYWCH1 FMN1 FMNL1 FN1 FNDC1 FOLR1 FOXA2 FOXD4 FOXD4L1 FOXD4L6 FOXF1 FOXJ1 FOXN2 FOXP1 FOXP4 FPR2 FPR3 FREM3 FSCB FSIP1 FSIP2 FTMT FUT9 FXYD6 FYN FZD10 FZD4 FZD8 G2E3 GAB2 GABPB1 GABRA1 GABRB2 GABRB3 GABRD GABRE GADD45G GALM GALNT1 GALNT12 GALNT14 GALNT18 GALNT8 GARIN1A GAS2 GASK1B GATA6 GATAD1 GATB GBP4 GBP7 GCLC GCNT1 GCNT2 GCOM1 GCSAM GDF10 GDPD3 GDPD5 GFOD1 GIT2 GJC3 GLIS2 GLIS3 GLYATL1B GMDS GMPR GNAO1 GNAT3 GNE GNPDA2 GOLGA6L2 GOLGA8H GOLGA8N GOLGA8Q GOLGA8R GOLM2 GORAB GOT1 GOT2 GPALPP1 GPC5 GPCPD1 GPHRB GPR146 GPR155 GPR20 GPR33 GPRC5A GREM2 GRHL1 GRHL2 GRIA2 GRID1 GRIK1 GRIN2B GRIP1 GRK5 GRK6 GRM5 GRM7 GSAP GSE1 GSK3B GSPT1 GTF2E2 GTF2F1 GTF2H1 GTF3C2 GTSF1L GYPA GYPB GYPC GYPE GZMB GZMK H1-7 H2BC13 H3-3A H3Y1 H6PD HACD4 HACL2 HAND2 HAPLN4 HAUS5 HDAC2 HDGFL3 HDHD2 HEATR5A HEBP1 HECW2 HELLS HERC6 HERPUD1 HERPUD2 HEY1 HHIPL2 HIF1A HIGD1A HIGD1C HILPDA HIPK1 HIVEP2 HLA-F HM13 HMBOX1 HMCN1 HMGA2 HMGXB4 HNF1A HNMT HNRNPD HOMER1 HOXA13 HOXA3 HOXA4 HOXB3 HOXB9 HOXC11 HOXD1 HOXD3 HPGD HPS1 HRK HS2ST1 HS3ST5 HSD17B12 HSPA13 HSPA4L HSPB8 HTR1F IBA57 ICE1 ID2 ID3 ID4 IDH1 IDI1 IDO1 IFFO2 IFITM3 IFNE IFRD1 IFT140 IFT80 IFTAP IGF1 IGF2 IGF2BP2 IGFBP1 IGFBP2 IGFBP3 IGFL1 IGFL2 IGLL1 IGSF3 IGSF5 IKBKB IKZF2 IKZF4 IL10RB IL12B IL17B IL17D IL1R2 IL2RA IL5RA IL9R ILRUN INHBA INPP5F INSIG1 INTS1 INTS6 IQCE IQCF6 IQCM IQCN IQUB IRF2 IRF2BP2 IRF8 IRS2 ISL1 ISL2 ITCH ITGA1 ITGA3 ITGA4 ITGA6 ITGA9 ITGB2 ITGB5 ITGB8 ITIH5 ITPKB ITPR1 ITSN2 IVNS1ABP JAG1 JAK1 JAKMIP2 JMJD1C JPH1 JRKL JTB JUN KAT8 KATNAL1 KATNIP KAZALD1 KBTBD11 KCMF1 KCNA3 KCNA4 KCNB2 KCNC4 KCND3 KCNH8 KCNIP4 KCNJ1 KCNJ15 KCNJ16 KCNJ3 KCNMB2 KCNQ1 KCNQ5 KCNRG KCNU1 KCP KCTD1 KCTD12 KDELR1 KDM4B KDM5A KDM5D KIAA1671 KIAA2012 KIF13B KIF25 KIF26A KIF27 KIF5B KIF5C KIF9 KIRREL1 KITLG KLF12 KLF13 KLF14 KLF17 KLF3 KLF7 KLF9 KLHDC4 KLRD1 KMO KMT2E KNG1 KRABD2 KRAS KTN1 LAMA2 LAMA4 LAMTOR5 LARGE1 LBP LBX2 LCN15 LEF1 LEMD1 LENG8 LEO1 LGALSL LGI1 LIFR LIPG LIPI LIX1L LMF1 LMNB2 LMO2 LNX1 LOC100653133 LOC102724197 LOC102724877 LOC102724971 LOC105370706 LOC105375116 LOC107984449 LOC107984876 LOC107985876 LOC107987004 LOC107987067 LOC400499 LOC647264 LPAR5 LPGAT1 LPIN1 LPIN2 LPP LRATD2 LRCH1 LRFN2 LRIG3 LRMDA LRP1 LRP1B LRRC2 LRRC37A2 LRRC37A3 LRRC3C LRRC53 LRRC55 LRRC58 LRRC61 LRRC7 LRRC75A LRRC8C LRRCC1 LRRN2 LSP1 LTA LTBP1 LTN1 LUC7L3 LY86 LYPD1 LYPLAL1 LZTFL1 MACC1 MACROD2 MAD1L1 MAD2L1 MAF MAFG MAGI2 MAGIX MAGOHB MALRD1 MAMDC2 MAP10 MAP1B MAP3K4 MAP3K5 MAP3K8 MAP4K3 MAP4K5 MAP9 MAPK8IP2 MAPKAP1 MAPKAPK5 MARCKS MAS1L MAST4 MATN1 MATR3 MBIP MBL2 MBP MCF2L2 MCM3AP MCMDC2 MCPH1 MCUR1 MDFIC MDFIC2 MDM2 MDN1 ME3 MED1 MED26 MED27 MEF2C MEFV MEIS2 MEMO1 MEOX2 METTL18 METTL2B METTL9 MEX3B MFAP5 MGAT5 MGLL MGST1 MIB1 MICA MICAL2 MID1IP1 MIER3 MINPP1 MITF MKLN1 MLEC MLIP MLN MME MMP19 MMRN2 MNS1 MNX1 MOGAT1 MOGAT2 MON2 MORC2 MORF4L2 MPEG1 MPPED2 MRAP MRNIP MRPL23 MRPL32 MRPS28 MRPS30 MRPS6 MRTFB MS4A12 MSH5 MSI2 MSL3 MST1 MT1G MTA1 MTARC1 MTR MTSS1 MTURN MUC20 MUC3A MYBL2 MYBPC1 MYC MYCBP2 MYEOV MYL12A MYLK MYO16 MYO1B MYO1D MYO1G MYO3B MYO9A MYOM3 MYOZ2 MYRIP N4BP2 NAA11 NAB1 NADK2 NALF1 NAPEPLD NAPG NAV2 NBAS NBPF10 NBPF11 NBPF12 NBPF20 NCALD NCK2 NCKAP5 NDE1 NDRG1 NDUFA6 NECAB1 NECTIN1 NECTIN3 NEDD4L NEDD9 NEFL NEGR1 NEK8 NEMF NENF NETO1 NEU4 NEURL1 NEUROG2 NF1 NFAM1 NFATC3 NFE2L2 NFIA NFIB NFKB1 NFKBIZ NFYB NFYC NGF NHLRC3 NIBAN1 NID1 NIFK NINJ2 NIPAL4 NKAIN3 NKAIN4 NKD2 NKX2-2 NMNAT1 NOD1 NOL10 NOP58 NOTCH2 NPEPPS NPIPA2 NPIPA5 NPIPB13 NPIPB5 NPSR1 NR2F1 NR2F2 NR4A2 NRDC NRIP1 NRROS NRSN2 NRXN3 NSMCE1 NSUN7 NT5C1B NTAQ1 NTF3 NTF4 NTMT1 NTPCR NUAK1 NUBPL NUDT13 NUDT4 NUDT9 NUMB NUP133 NUP50 NUPR2 NUTM2B NUTM2E NVL NXPE2 OAT OAZ1 OCIAD1 OGFRL1 OLFM3 ONECUT2 OPA1 OR10A6 OR10AD1 OR10G2 OR1B1 OR4F5 OR4M2 OR5H15 OSBP OSBPL8 OSER1 OSTC OSTF1 OTULIN OVCH2 OVOL2 OXA1L P4HA1 PABPC4 PAFAH1B1 PAG1 PAH PAIP2 PAK1 PAM PAN3 PANK1 PAQR9 PARK7 PARM1 PAWR PAX6 PAX8 PAXIP1 PBX3 PCBP1 PCCA PCDH10 PCDH11Y PCDH18 PCDHB1 PCDHB15 PCDHGA1 PCDHGB5 PCED1B PCF11 PCMT1 PCSK6 PDC PDE12 PDE2A PDE3A PDE7B PDGFD PDK1 PDK4 PDP1 PDS5B PDSS1 PDZD2 PDZK1IP1 PEBP4 PEPD PER2 PEX12 PEX26 PFDN5 PGAP6 PGM5 PHACTR1 PHGDH PHLDA1 PHLDB2 PHLPP2 PHOSPHO1 PI15 PI4K2B PIEZO2 PIGB PIGY PIK3AP1 PIK3R5 PINX1 PIRT PIWIL1 PIWIL4 PKD1L1 PKD2L1 PKN2 PKP4 PLA2G4A PLAC8L1 PLCB1 PLCE1 PLEK PLEKHM1 PLEKHM3 PLEKHO1 PLK1 PLPP2 PLPP3 PLPP7 PLS1 PLSCR3 PMEPA1 PNPLA4 POLE4 POLR3K POMGNT2 POMZP3 PON2 PON3 POT1 POTED POTEH POTEM POU2F2 POU5F1 POU5F1B POU6F2 PPARGC1A PPIA PPIAL4D PPIAL4E PPM1A PPM1B PPP1CB PPP1R12A PPP1R14B PPP1R1C PPP1R2C PPP1R35 PPP1R3B PPP2R1A PPP2R5A PPP2R5C PRAC2 PRAG1 PRB2 PRDM10 PRDM16 PRDM5 PRDM7 PREP PREX1 PRICKLE1 PRKAG2 PRKCQ PRL PROC PROCR PROX1 PRPF18 PRR5L PRSS22 PRSS55 PRUNE2 PSD4 PSG5 PSKH2 PSMA3 PSMD6 PSMD7 PTDSS1 PTEN PTGR2 PTOV1 PTP4A1 PTP4A2 PTPN4 PTPRB PTPRK PTPRO PURA PURB PUS10 PWWP2B PXK PXT1 PYGB QKI QPCT QRSL1 R3HDML RAB11FIP2 RAB11FIP3 RAB18 RAB1B RAB27B RAB28 RAB4A RAB6D RABGAP1 RABGAP1L RABGEF1 RAD51B RAET1E RAI1 RALBP1 RALGAPB RALGPS2 RAP1A RARA RASA1 RASGRF2 RASGRP1 RASSF10 RASSF6 RB1CC1 RBBP4 RBFA RBFOX3 RBM12B RBM19 RBM33 RBM47 RBM5 RBM8A RBMS3 RBMY1A1 RBP2 RBPJ RC3H1 RCAN2 RCAN3 RCC1 RDH10 RECQL4 RELA RELL1 REP15 RERE RESF1 RETNLB REV3L RFC3 RFFL RFX4 RFX5 RFX8 RGPD6 RGR RGS1 RGS13 RGS2 RGS3 RGS5 RGS9 RHCG RHOB RHOXF1 RIMBP2 RIMS2 RIOK1 RIOK2 RIOX2 RIPK2 RIPOR1 RIT2 RLIG1 RMDN2 RNASEH1 RNASEH2B RND3 RNF11 RNF135 RNF168 RNF17 RNF182 RNF19A RNF32 RNFT1 RNPS1 ROR2 RORA RPIA RPL10L RPL26L1 RPL37A RPRM RPS29 RPS9 RRP1 RSAD2 RSBN1L RTEL1 RTL1 RTN4RL1 RTP5 RUBCNL RUNDC3A RUNX1 RUSF1 RXYLT1 RYR3 S100A10 S100A11 S1PR1 SACK1B SAMD12 SAMD13 SAMD3 SAMSN1 SAP30 SATB1 SATB2 SBF1 SBF2 SBK1 SCAMP1 SCCPDH SCGB1C2 SCIN SCN1A SCN7A SCN8A SCOC SCUBE2 SDAD1 SDC3 SDCBP2 SDF2L1 SEC14L1 SEC14L2 SEC24B SEC62 SELENOF SELENOO SELENOP SELPLG SEMA3A SEMA4G SEMA6B SENP5 SEPSECS SEPTIN11 SEPTIN7 SEPTIN9 SERBP1 SERF1B SERP2 SERPINB9 SETBP1 SETD1B SETD4 SETD5 SF3B2 SFXN5 SGCA SGF29 SGMS1 SGMS2 SGO1 SH2D1B SH3BP4 SH3BP5 SH3D19 SH3GLB1 SH3PXD2A SH3RF1 SHB SHC3 SHF SHLD2 SHPRH SIGLEC10 SIM2 SIPA1L1 SIRPA SIRPD SIRT5 SIX3 SKAP1 SLAMF8 SLAMF9 SLC12A1 SLC12A2 SLC12A7 SLC14A1 SLC14A2 SLC15A1 SLC15A5 SLC16A1 SLC16A14 SLC16A3 SLC17A1 SLC18A1 SLC18A2 SLC1A4 SLC1A5 SLC20A1 SLC22A16 SLC22A4 SLC24A1 SLC25A21 SLC25A24 SLC25A29 SLC25A48 SLC29A3 SLC2A9 SLC30A1 SLC30A5 SLC35B3 SLC35C1 SLC35F3 SLC35F4 SLC35G2 SLC36A1 SLC37A3 SLC38A1 SLC38A11 SLC38A2 SLC39A11 SLC3A2 SLC45A3 SLC46A2 SLC4A4 SLC5A7 SLC60A1 SLC6A20 SLC7A11 SLC7A14 SLC8A1 SLC8A3 SLC9A3 SLC9A9 SLC9D1 SLCO4A1 SLF1 SLFN14 SLIT3 SLITRK5 SLX1A SLX9 SMAD1 SMAD3 SMARCAL1 SMC5 SMIM20 SMIM7 SMUG1 SMURF1 SMYD3 SNCA SNCAIP SNRK SNRPN SNTB1 SNTB2 SNTG1 SNX10 SNX20 SNX27 SNX29 SNX5 SOCS6 SOD2 SORCS3 SORD SOX17 SOX2 SOX4 SOX6 SOX9 SP100 SP110 SP2 SPAG1 SPATA31A3 SPATA31C2 SPDYE6 SPECC1 SPECC1L SPEF2 SPINT1 SPMIP10 SPMIP3 SPRED2 SPRING1 SPRY3 SPTBN1 SRBD1 SRGAP1 SRP14 SRSF3 SRSF4 SRSF5 SSH1 SSPN SSTR4 SSX3 ST3GAL1 ST3GAL5 ST6GALNAC2 ST8SIA6 STAB2 STAM2 STAMBP STARD13 STARD4 STAT4 STEAP4 STIM2 STK24 STK39 STMN2 STOM STPG2 STRIP1 STX3 SUCLA2 SUCLG2 SUDS3 SUGCT SULF2 SVEP1 SVIL SYK SYNE3 SYNJ2BP-COX16 SYT1 SYT10 SYT2 SYT7 SYT9 SZT2 TAB3 TACR1 TACR3 TAF1A TAF3 TAFA2 TANC2 TASOR2 TBC1D1 TBC1D14 TBC1D16 TBC1D21 TBC1D30 TBC1D3D TBC1D4 TBCD TBL1XR1 TBX18 TBX3 TBXAS1 TCAF1 TCEA3 TCF20 TCF7L1 TCIM TCL1B TEAD4 TEK TENM1 TENM2 TENM3 TENM4 TENT4A TENT5A TENT5B TET2 TEX10 TEX14 TEX2 TFAP2A TFAP2E TFPI TGIF2 TGM2 TGOLN2 THBS1 THBS2 THEM5 THOC5 THRB THSD7A THY1 TICAM2 TINAGL1 TIPE3 TJP1 TLE1 TLN2 TLR10 TLR4 TLR5 TM4SF18 TM9SF2 TMC1 TMC3 TMC7 TMCC1 TMCO5A TMED2 TMED7-TICAM2 TMEFF2 TMEM100 TMEM107 TMEM131 TMEM132D TMEM135 TMEM144 TMEM154 TMEM161B TMEM165 TMEM17 TMEM170B TMEM174 TMEM178A TMEM178B TMEM220 TMEM230 TMEM244 TMEM252 TMEM44 TMEM50B TMEM68 TMEM72 TMEM9B TMIGD1 TMPRSS2 TMPRSS5 TNFAIP3 TNFRSF10A TNFRSF10B TNFRSF10C TNFRSF11B TNFRSF13B TNFRSF19 TNFSF13B TNFSF4 TNIK TNIP2 TNKS2 TNNI3K TNS2 TOB1 TOMM20 TOX TPCN1 TPCN2 TPD52L3 TPM4 TPP2 TPPP TPRA1 TPRG1 TPSD1 TPT1 TPTEP2-CSNK1E TRABD2B TRAPPC6B TRDMT1 TREH TRIB2 TRIM13 TRIM29 TRIM38 TRIM39 TRIM44 TRIM52 TRIM59 TRIM69 TRIM7 TRIM9 TRMO TRNAU1AP TRPA1 TRPC7 TRPM3 TRPV2 TSC22D1 TSC22D2 TSHR TSHZ2 TSKU TSLIG3A TSPAN2 TSPAN8 TTC12 TTC21B TTC23 TTC23L TTC28 TTC29 TTC39C TTC7B TTLL6 TTN TUBA1B TUBGCP2 TUSC1 TXNDC2 TYR TYRP1 U2SURP UACA UBE2E2 UBE2E3 UBE2N UBQLN2 UBR5 UBTF UCHL3 UCHL5 UGGT1 UGT8 UNC79 UNC93A UNKL USF3 USP12 USP13 USP17L2 USP25 USP38 USP54 UST UTP3 UTS2R VAMP7 VCL VDR VGLL4 VIP VIPR1 VIPR2 VIRMA VLDLR VPREB1 VPS13C VPS37A VPS45 VPS9D1 VSTM2A VTA1 VWA7 WAC WARS2 WASHC1 WASHC5 WDFY3 WDR11 WDR4 WDR7 WDR77 WDR87 WDR89 WLS WNK1 WRN WSB2 WT1 WWC2 WWOX WWP1 XKR4 XKR6 XPC XRCC4 XTBD1 XXYLT1 YAE1 YPEL4 YPEL5 YTHDC2 YWHAQ ZBED3 ZBED5 ZBTB1 ZBTB10 ZBTB20 ZBTB37 ZC3HAV1L ZDHHC15 ZDHHC21 ZEB1 ZEB2 ZFAND2A ZFAND5 ZFHX4 ZFP14 ZFP28 ZFP62 ZFPM2 ZFY ZFYVE9 ZIM2 ZMAT2 ZMYM1 ZMYM2 ZMYM4 ZNF133 ZNF175 ZNF213 ZNF23 ZNF232 ZNF275 ZNF280B ZNF281 ZNF292 ZNF311 ZNF337 ZNF358 ZNF383 ZNF41 ZNF43 ZNF451 ZNF460 ZNF462 ZNF485 ZNF486 ZNF493 ZNF503 ZNF518B ZNF560 ZNF571 ZNF582 ZNF596 ZNF644 ZNF679 ZNF695 ZNF705A ZNF706 ZNF716 ZNF724 ZNF747 ZNF846 ZNF891 ZNF91 ZNF92 ZNFX1 ZNG1A ZNG1B ZNG1E ZNHIT6 ZNRF1 ZNRF3 ZRANB2 ZSCAN10 ZSCAN12 ZSCAN2 ZSCAN5A
Column: 41598_2024_71465_MOESM5_ESM.xls-Table_S3_1-partnerRNA_gene

Paper: PMC11372121 (part 1 of 5)
